Paper: PMC4159956
Source: Rummagene, which extracts columns of genes from supplementary tables. Genes are given as human symbols even where the study used another organism, and not in the table's order.

Column: v1.xml-Table_1-Human
Genes (11): ATXN7 ENY2 SAP130 SGF29 TADA1 TADA2B TADA3 TAF10 TAF12 TAF6L TAF9

Column: v1.xml-Table_1-Unnamed_3
Genes (12): KAT2A KAT2B SAP130 SGF29 TADA3 TAF10 TAF12 TAF5L TAF6L TAF9 TRRAP USP22

Column: v1.xml-Table_1-Unnamed_4
Genes (7): MBIP SGF29 TADA2A TADA3 TAF5L TRRAP YEATS2
